Paper: PMC8526934
Source: Rummagene, which extracts columns of genes from supplementary tables. Genes are given as human symbols even where the study used another organism, and not in the table's order.

Column: fonc-11-738961.nxml--Gene
Caption: to a method described earlier (8). Primer sequences for various genes are shown in **Table 1**  Primer sequences for RT-PCR analysisFASNGAPDHGLUT-1MYCHCAR-1HIF-1αHKIIIDH3ALDH-AMCT-1MCT-4MDR-1mTORp53PFK1PKM2SDHSTAT3β-actin
Genes (12): FASN, GAPDH, HK2, IDH3A, LDHA, MCTS1, MYC, PFKM, PKM, SLC16A3, SLC2A1, STAT3
